Source: Rummagene, which extracts columns of genes from supplementary tables. Genes are given as human symbols even where the study used another organism, and not in the table's order.

Genes (63): ADRB1 ADRA1B HRH1 ADRA2A ADRA2C MC4R ABCC1 ABCB1 CHRM2 ADRA1D HTR2C HTR1D GRIN2B TBXA2R ADRA2B SLC6A4 CNR1 CYP2D6 HTR2B CHRM1 DRD3 HTR1E HTR1A CHRM4 MC3R DRD1 SLC6A2 AOX1 GRIA2 HTR1B CHRM5 HTR2A SIGMAR1 GRIA1 DRD2 OPRM1 HRH3 ABCC4 HTR5A TACR3 MC5R OPRD1 ADRA1A HRH4 HTR3A HTR7 ADRB2 DRD4 TACR1 CHRM3 CNR2 HTR6 KIF11 OPRK1 BTG1 BTG2 KCNH2 DRD5 JUN TACR2 SLC6A3 HTR1F GRIN2A
Column: 41591_2024_3224_MOESM3_ESM.xlsx-Supplementary_Table_4-Gene_symbol

Genes (92): MDM2 ARID1A ATRX FCGR1A MYC TERT H3-3A NF1 AXL CCND3 PTCH1 CDKN2A RAD51D CCNE1 PIK3CB SMARCB1 AKT3 DDR2 MYCN MTOR CDK2 NTRK3 CDK6 ATM PIK3CA FANCA EGFR FGF19 CDK12 MYCL MLH1 PTEN NBN PMS2 MET SMO CDKN1B PDGFRB KRAS AKT1 ESR1 FGF3 NOTCH1 CDKN2B NF2 RAD51 MSH2 FBXW7 FGFR1 PIK3R1 TSC1 BRCA1 POLE KIT MDM4 FGFR4 TSC2 PTPN11 RAD51B RB1 PDGFRA MRE11 CCND1 FANCD2 CDK4 SMARCA4 TP53 ROS1 GNAS BAP1 NOTCH2 RICTOR BRCA2 MSH6 RET FANCI SLX4 NOTCH3 AKT2 NTRK1 PALB2 RAD51C FLT3 BRAF IDH1 STK11 SETD2 FOXL2 FGFR2 AR ERBB2 RNF43
Column: 41591_2024_3224_MOESM4_ESM.xlsx-Result_Summary-Study_ID

Genes (40): BRCA2 PIK3R1 BRAF PTPN11 MLH1 RICTOR IDH1 SMARCA4 MYC TP53 TSC2 NOTCH1 PIK3CA MTOR ATM CDK6 NOTCH3 RAD51 PTEN SETD2 FOXL2 PTCH1 FANCA CDKN2A FANCD2 GNAS POLE MRE11 SLX4 BRCA1 EGFR RAD51C NF1 ATRX TERT CDK4 MSH2 RB1 CDKN2B PDGFRB
Column: 41591_2024_3224_MOESM4_ESM.xlsx-Mutations-Unnamed_7

Genes (77): ARID1A KIT MSH6 ROS1 BRAF ESR1 FANCI TERT NTRK3 BRCA2 FGFR2 MET IGF1R CCNE1 CDK12 NF1 CDKN2A AR SMO KRAS MTOR MYCN NOTCH2 H3-3A FLT3 CDK6 FANCA NOTCH3 RET CDKN2B TSC2 BRCA1 MYCL ATRX ERBB2 MSH2 CDK4 FBXW7 RB1 RAD51B FGF19 RAD51D CCND3 SMARCA4 TP53 ATM PDGFRA CCND1 AXL PALB2 STK11 PDGFRB PIK3R1 MDM2 AKT1 EGFR PTEN NBN RNF43 NTRK1 NF2 AKT2 CDK2 PMS2 CDKN1B RAD51 FGFR4 PIK3CB FGFR1 POLE BAP1 DDR2 FGF3 MDM4 MYC SMARCB1 TSC1
Column: 41591_2024_3224_MOESM4_ESM.xlsx-CNVs-Genes

Genes (6): GAP43 MKI67 PROM1 SOX2 NLGN3 EGFR
Column: 41591_2024_3224_MOESM8_ESM.xlsx-Fig_1b-Gene

Genes (10): EGFR RB1 PTEN FGFR2 TERT NF1 TP53 CDKN2B RET CDKN2A
Column: 41591_2024_3224_MOESM9_ESM.xlsx-Fig_2e-Genetic_Alteration

Genes (46): CHRM1 ADRA2B HTR5A CHRM2 KCNH2 SLC6A4 ADRB1 HRH1 DRD1 AOX1 HRH4 OPRK1 HTR1D CYP2D6 MC5R TACR1 ADRB2 ABCC4 DRD2 HTR2A ADRA1B TACR2 ABCC1 ADRA2A CNR2 HTR7 OPRD1 ADRA1A CHRM5 ADRA2C HTR6 HTR3A TACR3 CNR1 ABCB1 SIGMAR1 CHRM3 ADRA1D OPRM1 TBXA2R HRH3 DRD4 SLC6A2 HTR1F HTR2B SLC6A3
Column: 41591_2024_3224_MOESM10_ESM.xlsx-Fig_3b-Gene_Symbol

Genes (60): GRIA1 AOX1 OPRK1 KIF11 ADRA2B HTR1A DRD4 HRH3 GRIN2B HRH4 HTR2A TACR1 ADRB1 SLC6A3 ADRA1B CHRM1 SLC6A4 TACR3 HTR1E HTR2C HTR1D MC3R HTR2B ABCC1 MC4R DRD1 OPRM1 ABCB1 ADRB2 TACR2 CHRM4 HTR7 GRIN2A HTR1B HTR6 TBXA2R CNR1 CNR2 DRD2 ADRA1D CHRM5 CHRM2 ADRA1A CYP2D6 HTR5A SLC6A2 DRD5 GRIA2 KCNH2 DRD3 CHRM3 HTR3A MC5R SIGMAR1 ABCC4 ADRA2C OPRD1 ADRA2A HTR1F HRH1
Column: 41591_2024_3224_MOESM10_ESM.xlsx-Fig_3d-siRNA_Target

Genes (25): SLCO1B3 SLC6A2 NPSR1 SLCO1B1 JUN GLA HSPA5 NFKB1 SLC47A2 ABCG2 TP53 CTSG HSPB1 ELANE RAB9A PPARG MAPK1 GLS MMP9 SLC47A1 SLC6A4 GAA ALB NFE2L2 GLP1R
Column: 41591_2024_3224_MOESM11_ESM.xlsx-Fig_4g-ExtendedPrimaryTarget

Genes (13): AP1S2 NR1I2 DOCK11 LRP1 SULT1A1 VPS11 C4BPA SEC24C SLC5A4 NRF1 BTG2 BATF3 MRPL19
Column: 41591_2024_3224_MOESM11_ESM.xlsx-Fig_4h-Target_Gene

Genes (63): PAX2 GATA1 ATF6 FOXO4 AHR FOXQ1 MSX1 TBP MEF2A RFX1 FOXJ2 MECOM SRY FOXO1 NKX3-1 TP53 MZF1 FOXA2 PAX4 PBX1 STAT1 XBP1 MAX HMX1 NFE2 BACH1 MYCN BACH2 FOXC1 DDIT3 SOAT1 SP1 PAX6 RREB1 EGR4 TCF3 CEBPB ELK1 HSF2 EGR2 HLF MYB FOXO3 NFIL3 SREBF1 ARNT JUN PAX5 GFI1 CEBPA FOXD3 PAX3 GTF3A CREB1 ARID5B STAT5A SRF FOXL1 PATZ1 IRF2 EGR3 SOX9 FOXD1
Column: 41591_2024_3224_MOESM12_ESM.xlsx-Fig_5c-Transcription_Factor_Family

Genes (6): VEGFA NES MKI67 SOX2 EGFR PTPRC
Column: 41591_2024_3224_MOESM13_ESM.xlsx-Fig_6a-Gene

Genes (8): MAFB FOS MAF JUND JUNB ARC ATF4 JUN
Column: 41591_2024_3224_MOESM13_ESM.xlsx-Fig_6b-Gene

Genes (8): GJA1 CD14 NES GRIA2 S100B PTPRZ1 GFAP ACTB
Column: 41591_2024_3224_MOESM14_ESM.xlsx-ExtDataFig_1d-Gene

Genes (29): SLCO1B1 CCND1 SLC6A2 PDGFRB PRPF4 PPP1CA HSPB1 NFKB1 CTSG NFE2L2 FLT3 RAB9A MAPK1 GAA FRK SLCO1B3 SLC6A4 TP53 JUN ELANE AKT1 MMP9 GLS CCNH CSNK1D HASPIN PRKCD GFER GAK
Column: 41591_2024_3224_MOESM18_ESM.xlsx-ExtDataFig_5b-Extended_Primary_Target

Genes (21): CYP4A11 ETV6 NR1I2 VPS11 SULT1A1 SLC5A4 C4BPA BATF3 EPHX2 HCRTR1 NRF1 DOCK11 SEC24C ADK GFER PDE1A MRPL19 LRP1 AP1S2 GPKOW BTG2
Column: 41591_2024_3224_MOESM18_ESM.xlsx-ExtDataFig_5c-Target_Gene

Genes (106): NFE2L1 PATZ1 MYCN DDIT3 IRF7 VSX2 EGR3 PPARA REPIN1 FOXA2 FOXC1 HMX1 GFI1 ATF6 MECOM SOX9 TLX2 REST MAX PAX4 SOAT1 EGR2 SOX5 FOXO4 MSX1 FOXO3 GATA6 RFX1 FOXF2 CDC5L SRY SPZ1 ZIC3 ZIC2 ARID5B GATA1 HLF LHX3 STAT5B IRF2 HOXA3 STAT1 STAT3 ZBTB6 PAX2 FOXQ1 AHR SP1 GATA2 FOXJ2 MEF2A HSF1 SRF PPARG KLF12 IKZF1 PAX5 CEBPB FOXD1 HNF4A EGR1 FOXD3 POU3F2 CREB1 PLXNA2 PBX1 MYB NKX3-1 FOXI1 NFE2 CCDC6 MZF1 BACH2 SREBF1 FOXL1 TCF3 ARNT EGR4 GATA3 MEIS1 TBP NFIL3 CEBPA IRF1 FOXO1 ELK1 NR6A1 NF1 RUNX1 MYOD1 BPTF RREB1 PAX6 EN1 POU6F1 YY1 BACH1 STAT5A PAX3 GTF3A HNF1A TP53 XBP1 JUN ZEB1 HSF2
Column: 41591_2024_3224_MOESM19_ESM.xlsx-ExtDataFig_6f-Transcription_Factor_Family

Genes (30): MEF2C KLF4 MAFF FOXC2 EGR2 SATB2 JUND DDIT3 FOS CEBPB CARF MEF2A ATF3 FOSL1 JUN FOXJ3 JUNB KLF5 NFYB MITF GLI2 RXRB NFKB2 NKRF EGR3 SMAD2 NR2C2 ZBED1 EGR1 CDC5L
Column: 41591_2024_3224_MOESM21_ESM.xlsx-ExtDataFig_8e-Protein

Genes (19): ENPP2 MTUS1 PLCG2 PTPRC SAMSN1 SEC61G SOCS2 EGFR NOVA1 RAPGEF5 VEGFA EDIL3 SRGN CLDN11 PDPN TMEM158 LAPTM5 EEF1A1 RGS1
Column: 41591_2024_3224_MOESM22_ESM.xlsx-ExtDataFig_9b-Gene

Paper: PMC11564103
